Paper: PMC11613750
Gene lists read by software from the paper's tables and supplementary files (Rummagene). Names were converted to human gene symbols, whatever the organism studied; row order is not kept.

Column: mmc2.xlsx-Table_S12-Unnamed_4
Genes (10): DEUP1, DNAJB6, FOXP1, CFDP1, TMTC2, UNKL, DCK, LRRC34, NEURL3, NBEA
